Source: Rummagene, which extracts columns of genes from supplementary tables. Genes are given as human symbols even where the study used another organism, and not in the table's order.

Genes (5): CD163, CTSD, FABP4, IGFBP2, PON3
Column: 41598_2018_Article_36512.nxml--Unnamed_0
Caption: associated with incident diabetes in model 1 were significantly associated (p-values < 5.5 × 10−**4**)  Logistic Regression Analysis Examining Proteins relation to Prevalent DiabetesModel 1PAIFABP4CD163Gal4PON3IGFBP2CTSD

Genes (75): ALCAM, ANPEP, AXL, AZU1, CASP3, CCL15, CCL16, CCL2, CCL22, CCL24, CD163, CD93, CDH5, CHI3L1, CNTN1, COL1A1, CPA1, CPB1, CSTB, CTSD, CTSZ, CXCL16, DLK1, EGFR, EPHB4, F11R, FABP4, FAS, GDF15, GRN, HSPG2, ICAM2, IGFBP1, IGFBP2, IGFBP7, IL17RA, IL18BP, IL2RA, IL6R, ITGB2, KLK6, LTBR, MB, MEPE, MMP2, MMP3, MMP9, MPO, NPPB, PCSK9, PECAM1, PGLYRP1, PI3, PLAUR, PON3, PRTN3, RARRES2, RETN, SCGB3A2, SELE, SELP, SIRPA, SPON1, SPP1, TFF3, TFPI, TIMP4, TNFRSF10C, TNFRSF11B, TNFRSF14, TNFRSF1A, TNFRSF1B, TNFSF13B, TRAP, TREML2
Column: 41598_2018_36512_MOESM1_ESM.docx-0-Protein
Caption: In age- and sex-adjusted Cox analyses (model **1**)  Supplementary Table 1

Paper: PMC6342982
